Paper: PMC9483418
Gene lists read by software from the paper's tables and supplementary files (Rummagene). Names were converted to human gene symbols, whatever the organism studied; row order is not kept.

Column: 41386_2022_1456_MOESM1_ESM.doc-0-Gene
Caption: effect between transcriptomic and proteomic associations is moderate (Pearson correlation R = 0.35, Fig. **S1**)  supplementary materials
Genes (15): CACNA1C, DAGLA, DCLK3, GRIA1, IMPDH2, P2RX7, PRKCB, PSMB4, PSMD3, SERPINC1, SRPK2, STK24, STK4, TAOK3, TIE1

Column: 41386_2022_1456_MOESM1_ESM.doc-1-Protein
Caption: effect between transcriptomic and proteomic associations is moderate (Pearson correlation R = 0.35, Fig. **S1**)  supplementary materials
Genes (36): ACTR1B, ARL3, BTN2A1, BTN3A3, CCDC25, CNNM2, CORO7, DNAJC11, DNM3, DOC2A, ENDOG, GMPPB, LRRC57, LY6H, MCTP1, ME1, NAPA, NDUFA6, NEK4, NT5C, PACSIN3, PDF, PLCL1, PPTC7, PRKCB, PSMB4, RAB27B, RGS6, SLC44A2, SNX19, SUGP1, TAOK3, TBC1D13, TMEM106B, TOM1L2, TYW5

Column: 41386_2022_Article_1456.pdf-4-Gene
Genes (12): AKT3, BRD2, CACNA1C, CAMKK2, CHRNA2, CYP2D6, HLA-DRB1, MAPK3, P2RX7, PSMA4, PTK6, RORB
